Paper: PMC5739601
Gene lists read by software from the paper's tables and supplementary files (Rummagene). Names were converted to human gene symbols, whatever the organism studied; row order is not kept.

Column: oncotarget-08-104796.nxml--Gene
Caption: Analysis of group A identified **4**  Group B: Genes with different levels of mRNA expression between shorter and longer survival-time groupsZNF345STRADAOR52E8UNC45BFLJ14213FCAMRMED16CCDC18DGKDPDPNZFYVE9TOMM40LOR6S1OLA1SORBS1PTPN20AERCC4PTPRAZNF280BEYA2ZNF616BCAS4TMC6ZNF548
Genes (23): ZNF548, DGKD, OR52E8, CCDC18, UNC45B, BCAS4, TMC6, STRADA, OR6S1, MED16, ZNF616, PTPN20, ZNF345, ZFYVE9, PDPN, ZNF280B, ERCC4, FCAMR, OLA1, SORBS1, PTPRA, EYA2, TOMM40L

Column: oncotarget-08-104796.nxml--Gene_1
Genes (21): TXNDC12, SMTN, STEAP3, TBC1D3H, WDR4, WTIP, C1GALT1C1, SOX21, GSTM4, RTL5, ANKRD17, MANBAL, URGCP, BACE2, RBPMS2, RAB6B, RPP25, HYAL1, HCN4, ERCC5, SLC25A32
